Source: Rummagene, which extracts columns of genes from supplementary tables. Genes are given as human symbols even where the study used another organism, and not in the table's order.

Genes (9): AFP FOXA2 CYP2D6 CYP2C9 CYP3A4 CYP1A2 SERPINA1 APOA2 SOX17
Column: 41598_2023_Article_49117.nxml--Marker_for
Caption: then reverse-transcribed into cDNA. Primers (final concentration: 300 nM) used are listed in Table **1**  List of all primer sequences, used for gene expression studies–Stem cellsEndodermSOX17FOXA2HepatoblastsAFPHLCsCYP3A4CYP2C9APOA2A1ATCYP1A2CYP2D6

Paper: PMC10719291
